Paper: PMC4816187
Source: Rummagene, which extracts columns of genes from supplementary tables. Genes are given as human symbols even where the study used another organism, and not in the table's order.

Column: cddis2015414a.nxml--Gene_symbol_ranked
Caption: ranked senescence-related genes: CTNNB1, SMAD3, HIF1A, TGFB1, ZEB2, EGFR, CDH1, ILK, ZEB1, and TWIST1 (**Table 3**)  The top 20 ranked cell senescence genesCDKN2BCCND1HDAC1E2F1E2F3CCNE1JUNPCNASMAD3MAPK1SIRT6TGFB2SMAD1CDKN2CAKT1CCNE2TP63PRKDCRBL1MAPK3
Genes (20): PRKDC, E2F1, RBL1, HDAC1, CCND1, SMAD3, MAPK3, TP63, E2F3, SMAD1, TGFB2, MAPK1, JUN, CDKN2C, CDKN2B, SIRT6, PCNA, AKT1, CCNE2, CCNE1

Column: cddis2015414x5.xls-TableS5_GeneRanking-GeneSymbol
Caption: Click here for additional data file
Genes (461): GADD45G, CALCA, H2AC18, FOXA2, PCNA, PARP1, IGFBP1, HYOU1, DNAJC2, H3-3A, PRG2, ZNF148, HIF1A, KCNJ12, SMAD4, NSMCE2, H3C12, STAT1, CHEK1, H3-3B, DNMT3A, ERGIC2, H3C6, IL21, H2BC12, RBL2, H3C13, RBX1, PLAUR, H2AC7, TERF1, MAP2K1, PHC1, H3C1, EP400, EGR1, YPEL3, OPA1, ITGB4, MCRS1, ETS1, NFKB1, TADA3, TBX2, PRL, SMURF2, GPI, NCAM1, PRKDC, TXN, SNAI1, CDC27, IRF5, MAPK7, CRTC1, H3C2, ASS1, JDP2, CLU, SIRT6, TP63, H4C1, SOD2, H4C14, HIRA, H4C6, EEF1B2, PNPT1, FOXM1, PIN1, RAF1, MAPK9, ANAPC10, IGFBP7, CCNE1, MSN, PIM1, CCNA1, NDN, RPS6KA1, TAGLN, TYMS, MCM3AP, MAPKAPK2, HRAS, ERBB2, H3C3, RHOA, APEX1, H2BC13, SIRT3, AGO2, GJA1, CD44, SP1, MAP4K4, SMAD6, SMC5, CPEB1, MAP2K7, SMAD2, H2BC21, AGO3, FANCD2, SMAD3, KIT, BMI1, UHRF1, G6PD, H3C8, KAT6A, UBB, H4C2, CAVIN1, NEK6, TRIM10, TNFSF13, MAD2L1BP, CDKN1B, MAGEA2, PGR, HBEGF, CDC42, ARHGAP18, SPINT2, MAD2L1, ANAPC7, FOXA3, PSMD14, ULK3, IGFBP5, NAMPT, ESR2, CALR, HMGA2, PLK1, ELN, S100A6, BIRC5, ECRG4, RNF114, H2BC1, MAP3K1, CNOT6, GUCY2C, ILF3, RELA, FZR1, HELLS, SMAD1, CXCR2, BCL2L1, ANAPC2, H2BC12L, DAXX, JUN, MAP2K6, POT1, SOX5, H4C15, H3C15, EHF, SMC6, H2AC4, DUSP6, H2BC5, RING1, TNRC6A, SKIL, MAPKAPK3, CSNK2A1, HSPA1A, CNOT6L, WNT16, ERRFI1, CDK2, CDC26, YY1, RAN, H4C16, H2AZ1, BMAL1, AGO4, CBX8, EEF1A1, PBRM1, CEBPB, RPS27A, BCL2, RASSF1, UBE2E1, HMGA1, UBE2C, CXCL8, UBE3A, NPTXR, RNASET2, AGER, AGR2, CDKN2B, PROX1, ANAPC11, SHC1, H2BC11, TINF2, CDK1, MAPK8, H2BC3, TP73, ID1, KIR2DL4, FOXO1, PEBP1, MAML1, H3C11, NBN, WNT5A, TNIK, KIF2C, SUZ12, ABCA1, STAT6, MINK1, RXRB, PPP1R13B, SCMH1, H2AC19, SENP1, IL12B, MCL1, BUB1, RAC1, UBN1, SMAD9, SREBF1, H3-4, KRAS, TFDP1, ZBTB7A, AIM2, BTG3, EED, IFI16, CDKN2AIP, CDKN2C, UBC, IGF1R, BACH1, NOX4, CCND1, IGF1, ZMYND11, PRKCD, H3C4, CBX2, MORC3, RBM38, MECP2, KRT5, KDM2B, STAT3, PPARG, E2F3, H4C12, TBX3, RBBP7, H2BC14, TOPBP1, NINJ1, H2BC9, IL6, MXD1, TNRC6C, RRM2, H2BC17, GSK3B, RBP2, EREG, HJURP, H2AC14, TNF, EHMT1, BCL2L11, HAVCR2, RIT1, ZMAT3, CTNNAL1, ENG, LDLRAP1, AIMP2, ABI3BP, MAPK10, ETS2, HSPB1, KL, CDKN2D, PHB1, RPS6KA2, TERF2, CBX4, CBS, H2BC15, ING1, PSMB5, MAP2K4, DPY30, ERF, PTEN, SELENON, IRF3, H4C5, CDK6, ZMPSTE24, EGFR, WRN, MAPK11, YBX1, MAPK1, SRSF3, DKK1, ID2, CDK4, E2F2, AKT1, CTSZ, SRF, CAV1, RNF2, MOV10, PRKCI, MAP3K5, CRTC2, PAX3, MYBL2, H2AC8, TNRC6B, H2AC20, DUSP4, MAPK3, RPS6KA6, TERF2IP, H4C11, E2F1, TCF3, MFN1, H3C14, BRCA1, H3C7, H2AX, HSPA9, NR1H2, H2AB1, TSC22D1, PHC3, PDGFB, IDO1, DKC1, IFNG, IL4, KDM6B, IRS1, H4C9, SUN1, SMAD7, ANAPC4, SRSF1, PGD, RAD50, TGFB2, EIF5A, DEK, MIF, TSLP, TWIST1, ACD, CDC23, E2F7, CYP3A4, CTSD, SLC16A7, AURKB, PPM1D, NTN4, MMP7, IGFBP3, MDM2, POU2F1, GAPDH, NDRG1, IL15, EHMT2, UBA52, PIAS4, SMAD5, RPL5, JAK2, FGF2, H3C10, MAP2K3, MKNK1, PPARD, CBX6, ATF7IP, ASF1A, SLC13A3, LGALS9, H4C8, CKB, RBL1, RRM1, RECQL4, RBBP4, ANAPC1, CABIN1, IDH1, CENPA, H2AC6, FIS1, DNM1L, BRD7, ATM, FOXA1, SATB1, H4C4, HEPACAM, H4C3, UBE2D1, CIP2A, CDC16, MRE11, AGO1, PLA2R1, SMARCA2, HDAC1, CCNA2, B3GAT1, ACKR1, IRF7, BUB1B, MAPKAPK5, H4C13, GNAO1, H2BC26, EZH2, CCNE2, CEBPG, HNRNPA1, PRKAA2, RPS6KA3, PIK3CA, PHC2, ANXA5, LMNB1, TOP1, AGT, HSPA5, ANAPC5, EWSR1, FGFR2, FOS, SMARCB1

Column: cddis2015414x7.xls-node_degree-Gene
Caption: Click here for additional data file
Genes (281): RBP2, SMAD7, MAPKAPK3, MAP2K3, LDLRAP1, MCL1, NCAM1, HMGA1, KIF2C, CRTC2, CSNK2A1, SMAD4, PEBP1, RPS6KA3, CLU, ANAPC7, SMAD6, CDKN1B, RRM1, CEBPB, CHEK1, STK11, NBN, IGFBP1, IGFBP5, POU2F1, CASP6, H3-4, RRM2, IL12B, RHOA, MRE11, CCND1, STAT6, MAPK11, TNIK, MAP3K5, OPRM1, TFDP1, SRF, NDN, FANCD2, TP63, ANAPC4, HNRNPA1, KRT5, FOXA2, MDM2, STAT1, EHMT2, PDGFB, CDC23, PSMB5, AURKA, MXD1, TP73, PIN1, RPS6KA1, YY1, BRD2, PIK3CA, TWIST1, GJA1, WNT5A, RB1, BCL2L11, TERF1, GAPDH, IL4, CCNA2, JDP2, NGF, RBBP4, PRKCI, SIRT1, SOD2, CCNE2, SATB1, HJURP, PRKDC, CAV1, MYBL2, IGF1, UBTF, UBE3A, CDKN2B, FZR1, RBBP7, FYN, TCF3, ID2, CCNA1, MAPK1, FOS, PPARD, UBE2E1, CDK1, MINK1, PLAUR, TXN, RBL1, SMARCB1, MAPK14, TAGLN, ERBB2, TNF, SENP1, GNAO1, ENG, TGFB1, HNF1A, FGFR2, DKC1, UBE2D1, CENPA, MAP3K1, MAP2K6, EEF1B2, HDAC1, FOXA3, PLK1, WRN, AGER, YBX1, CDC42, EGFR, DNMT3A, MAPKAPK2, RAN, TERF2IP, RAD50, RBX1, PSMD14, RAC1, RASSF1, BARD1, IRS1, TERT, HSPB1, FGF2, CCNE1, TNFSF13, PPM1D, MKNK1, CD44, IFNG, IGF1R, MAP4K4, EREG, IL6, EEF1A1, RBL2, PRL, MAPK3, CDKN1A, MAPK7, ITGAV, EGR1, MSN, LMNB1, EIF2AK3, BMI1, CRTC1, AKT1, SUN1, IGFALS, SP1, TINF2, XPO1, FOXA1, ATM, JUN, SHC1, BUB1, BCL2L1, ETS1, MTOR, DAXX, CDC26, NDRG1, TGFB2, CXCR2, ETS2, MMP7, SRSF1, RPL5, UBE2C, IGFBP3, ITGB4, ID1, CALR, TAP1, IRF5, AGT, CDK6, FOXM1, CABIN1, EWSR1, PAX3, PARP1, FOXO1, APOA1, APEX1, BMAL1, MAP2K4, CBX4, SMURF2, SMAD2, PRKCD, CDK2, RAF1, NFKB1, ANAPC2, SMARCA2, PPARGC1A, PIAS4, MAPKAPK5, TP53, MAP2K1, PTEN, HBEGF, ANAPC10, LMNA, GADD45G, BIRC5, CDC27, ANAPC5, ANAPC1, CDKN2C, AURKB, EPAS1, CAVIN1, BCL2, CPEB1, IRF3, POT1, ROCK2, SMAD1, ESR2, KIT, CAMK4, PIM1, MAPK8, MET, CTSD, ACD, CDC16, SIK1, BUB1B, MYC, JAK2, HIF1A, NOX4, DKK1, STAT3, SREBF1, APOB, MAPK9, EIF2S1, SNAI1, MAP2K7, TERF2, PPARG, SKIL, PPP2R1A, HRAS, SMAD5, CDK4, MAD2L1, SMAD9, PTPN1, TOPBP1, HSPA5, PRKAA2, PCNA, RELA, IRF7, BRCA1, ABCA1, ANAPC11, GSK3B

Column: cddis2015414x1.xls-TableS1_CSgeneInfo-GeneSymbol
Caption: Click here for additional data file
Genes (475): PDGFB, FOXO1, CCNA1, EEF1A1, SCMH1, TBX2, MCM3AP, H3C6, CDKN1A, SNAI1, ETS1, PIM1, RHOA, BMI1, NDN, YPEL3, PAX3, KAT6A, RIT1, RNF2, UBC, KIT, TRIM10, CEBPG, CBX2, H4C16, H2AC18, HDAC1, CCNE1, ERRFI1, SMC6, CDC42, BUB1B, B3GAT1, MAPK14, PLK1, H4C13, SLC16A7, GNAO1, EWSR1, ANAPC10, TYMS, TERF2, AGR2, KDM6B, CSNK2A1, DAXX, H3C10, ACD, H4C11, STAT3, ERF, UHRF1, MMP7, PPARD, UBN1, H2BC1, CDC23, MKNK1, LMNA, NFKB1, AGT, H4C1, DUSP4, IRS1, MFN1, PGR, H4C8, CDC26, CRTC1, CDKN2B, RNASET2, RING1, RBL2, H4C12, H2AZ1, IGFBP3, PIN1, SRF, PML, CDKN1B, H3C15, CIP2A, BACH1, HELLS, H2BC12, STAT1, CCNE2, HMGA2, HYOU1, TWIST1, IRF5, MAD2L1BP, STAT6, ANAPC5, ABI3BP, MINK1, PHC2, SMAD9, CALCA, TNRC6C, CTSD, YY1, RELA, TP63, ERBB2, BRCA1, ILF3, YBX1, TOP1, SMARCA2, H2BC17, RB1, MAP3K5, H2BC12L, IL4, NSMCE2, EHF, TINF2, MAPKAPK5, H2AC8, SUN1, E2F3, OPA1, EGFR, BCL2L11, HAVCR2, NCAM1, E2F2, PHB1, H4C14, DEK, MAPK3, JDP2, TCF3, EP400, ESR2, SMARCB1, SMAD5, IGFBP5, DKK1, SMAD6, SELENON, SENP1, MAPK1, H4C6, FOS, PCNA, SP1, PRL, CDK4, IL12B, MORC3, CBX8, EEF1B2, SRSF1, HSPA5, SIRT3, LMNB1, PGD, SOX5, BIRC5, AGO2, CKB, CENPA, NTN4, H4C3, H2BC15, AGO1, MXD1, PHC3, PRG2, APEX1, CDKN2D, ATM, RBBP4, EREG, MAPK10, ENG, EGR1, UBE3A, ZMAT3, BRD7, H4C9, FGFR2, MAP2K7, ERGIC2, PRKCD, TNF, TERF2IP, ULK3, PIAS4, MOV10, CEBPB, H3C2, HEPACAM, RBBP7, SHC1, RPS6KA3, GJA1, TERT, MAPKAPK2, H2AC6, CABIN1, BMAL1, ACKR1, MRE11, SLC13A3, AIM2, RBM38, MCL1, TERF1, H3C11, PARP1, NEK6, MAP2K4, UBA52, HSPB1, MAP2K6, H3C13, CDKN2AIP, SRSF3, ANAPC1, RECQL4, HIF1A, DNMT3A, H2BC21, HSPA9, CXCR2, CNOT6L, MAD2L1, PBRM1, H2BC11, DNAJC2, HRAS, CBS, ABCA1, TOPBP1, MAP2K1, ANXA5, H4C15, LDLRAP1, HSPA1A, GAPDH, NR1H2, ASF1A, PROX1, E2F1, TXN, MAP4K4, MECP2, TP73, RASSF1, AGO3, MAP3K1, RBP2, PPARG, CXCL8, IGFBP1, KCNJ12, SMAD4, KRAS, BCL2L1, UBB, CAVIN1, SATB1, ID2, TNFSF13, PIK3CA, TGFB2, TADA3, H2AX, IL21, H2BC26, H3C1, CRTC2, EZH2, TMEM140, H2BC14, TSLP, AGO4, PRKCI, DKC1, KIR2DL4, H4C5, H3C4, GADD45G, SREBF1, POU2F1, CLU, MAPKAPK3, POT1, PEBP1, SIRT6, ELN, RBX1, GUCY2C, IGF1, MAPK8, RPS6KA6, TGFB1, UBE2E1, JAK2, CYP3A4, H4C4, IGFBP7, MDM2, FGF2, ARHGAP18, NINJ1, EIF5A, NAMPT, IFI16, FOXA1, DNM1L, ITGB4, RNF114, SOD2, IDO1, PSMD14, IDH1, ATF7IP, CDK6, FOXM1, MAPK11, CDC27, RAD50, SMAD2, JUN, MYBL2, HBEGF, RRM1, E2F7, PLAUR, BRAF, H2BC13, PRKAA2, H3C3, CTSZ, NBN, RAC1, ASS1, H2AB1, ANAPC7, IRF3, PPM1D, AGER, H2BC9, SMAD1, MAPK7, RRM2, FIS1, AURKB, H2BC5, NDRG1, TNRC6B, IGF1R, FOXA3, CBX4, H3C14, H2AC7, RPL5, SUZ12, FZR1, CDC16, CTNNAL1, PHC1, H2AC14, ZNF148, H2AC4, PPP1R13B, PRKDC, CBX6, AKT1, ANAPC4, SKIL, H3C8, GPI, DPY30, ZMPSTE24, UBE2C, WNT16, BUB1, ZBTB7A, TAGLN, GSK3B, SIRT1, IL6, WRN, MCRS1, SMC5, DUSP6, SMURF2, CAV1, MAML1, CCND1, CPEB1, MIF, H2BC3, EED, TBX3, RBL1, CDKN2A, H2AC19, SPINT2, HIRA, S100A6, MAGEA2, PLA2R1, ETS2, PTEN, HJURP, IRF7, HMGA1, ING1, H3-4, RPS6KA2, ANAPC2, ANAPC11, AIMP2, PSMB5, EHMT1, MAPK9, KDM2B, TP53, RAN, CNOT6, NOX4, MTOR, IL15, H2AC20, HNRNPA1, ID1, NPTXR, BTG3, CDK1, TFDP1, RXRB, CD44, H3-3A, CALR, KL, FOXA2, TSC22D1, FANCD2, SMAD3, RPS27A, RAF1, KRT5, BCL2, H4C2, CHEK1, ECRG4, CDKN2C, UBE2D1, MYC, TNRC6A, ZMYND11, SMAD7, G6PD, CDK2, LGALS9, RPS6KA1, EHMT2, TNIK, MSN, H3C7, MAP2K3, WNT5A, CCNA2, H3-3B, IFNG, PNPT1, KIF2C, H3C12

Column: cddis2015414x4.xls-sheet_1-The_cell_senescence_genes_related_to_HIV_infection_viral_carcinogenesis_and_cancers
Caption: Click here for additional data file
Genes (51): H2AC8, H2BC17, H4C12, H3C12, H2AC18, H3C7, H2BC14, H2BC21, H3-4, H2AC6, H3C11, H4C13, H3C8, H3C10, H4C16, SP1, H4C11, H4C9, H4C3, H2BC11, H2BC12, RELA, H3C3, H4C8, H2AZ1, H3C1, H4C5, NFKB1, H2BC9, H3C4, H2AX, H4C1, H4C2, H2BC15, H2BC26, H3C6, H2AC4, H4C14, H4C4, H3-3B, H3C2, H2BC5, H4C6, H3-3A, H2BC13, H2AC20, H2BC1, H3C14, H2AC14, H2AC7, H2BC3

Column: cddis2015414x4.xls-sheet_1-Unnamed_1
Caption: Click here for additional data file
Genes (63): H2BC13, HDAC1, H2BC12, H4C9, RBL2, RBL1, H4C13, PIK3CA, H4C15, KRAS, CDKN1A, IRF3, H4C4, CCNA1, TP53, SRF, STAT3, H2BC14, H2BC21, CDK4, H4C12, H4C2, CDKN2A, MAPK3, H4C8, H2BC3, H4C3, CDC42, MDM2, H4C6, CDK2, CDKN2B, H4C5, HRAS, CCNE1, H4C14, MAPKAPK2, H4C11, RAC1, MAPK1, H2BC11, CCNE2, JUN, H2BC26, H2BC1, H2BC5, RB1, CDKN1B, H4C16, NFKB1, H2BC15, IRF7, CCND1, UBE3A, H2BC9, CDK1, H2BC17, H4C1, CDK6, RELA, RHOA, CCNA2, CHEK1

Column: cddis2015414x4.xls-sheet_1-Unnamed_2
Caption: Click here for additional data file
Genes (259): UBB, PTEN, CALR, UBC, STAT6, AGO4, RELA, PPARG, H2BC12, GPI, BCL2L1, SMAD1, DNMT3A, CAV1, CXCL8, TXN, SP1, AGO1, MIF, FGF2, CDK1, CALCA, SOD2, MAP3K5, HSPA1A, CKB, H3C4, SHC1, CCNE2, FGFR2, H3-3A, H4C4, HBEGF, IGF1, PCNA, CCNE1, TP53, ING1, MAPK3, UBE2D1, MAPK14, YY1, ATM, PIK3CA, CDKN2B, RBX1, IFNG, BRAF, H3C6, BIRC5, RHOA, NDRG1, MAPK7, IL6, TCF3, MMP7, CDKN2C, CTSD, RB1, MYBL2, H4C16, H3C8, BRCA1, SKIL, AKT1, CCNA1, CDKN2A, FOXA1, CDKN2D, CDK6, ANXA5, JUN, S100A6, CDK4, NAMPT, SMAD3, RAD50, RRM1, PRL, H3C12, PRKAA2, EREG, EEF1B2, AGO2, E2F3, MAPK11, MAP2K1, MCL1, BCL2, TYMS, EZH2, CSNK2A1, WRN, EWSR1, IGFBP3, H4C6, MSN, CEBPB, PHB1, SMURF2, TNRC6C, H4C3, NOX4, NDN, CCNA2, PLAUR, SMARCA2, IGFBP7, PROX1, STAT3, PRKCD, TFDP1, RRM2, KRT5, RPS27A, HDAC1, H3C7, EEF1A1, MOV10, RBBP7, NFKB1, WNT5A, H3C1, TNRC6A, CDK2, BUB1B, PIN1, MYC, TSC22D1, MAP3K1, MAPK10, NCAM1, TNRC6B, MAPK1, TGFB2, PRKDC, CDKN1B, H3C10, H4C12, STAT1, RAC1, BCL2L11, CLU, FANCD2, AGO3, FOS, EGFR, CDC42, PAX3, E2F1, H4C2, PGR, HSPB1, EHF, APEX1, ABCA1, NBN, H3C14, TOP1, H4C11, POT1, IGF1R, SMAD4, IGFBP1, DUSP6, TWIST1, FOXO1, SIRT1, GJA1, MAP2K7, RPS6KA3, EIF5A, SMAD7, JAK2, TP63, RASSF1, AGR2, H3C3, CYP3A4, MDM2, TNF, SPINT2, SMAD6, CD44, HNRNPA1, EHMT2, TGFB1, RAF1, E2F7, MRE11, PEBP1, H2AX, H4C1, PPM1D, DAXX, TBX3, E2F2, PLK1, FOXM1, HIF1A, H4C9, CDKN1A, ERBB2, HRAS, AURKB, RAN, KIT, H3C15, TERT, H4C13, RXRB, H4C14, SNAI1, DEK, WNT16, H4C8, RBL1, BMI1, YBX1, IGFBP5, CCND1, H3C11, ID2, PARP1, BACH1, UBE2C, TNFSF13, RBBP4, IL12B, H3C13, H4C5, ETS1, CHEK1, PIM1, PML, KL, GUCY2C, IRS1, ETS2, DKK1, GSK3B, EGR1, SMAD2, PDGFB, H3-4, H3-3B, KRAS, ESR2, ID1, MTOR, PPARD, MAPK8, UBA52, TAGLN, MAPK9, H2AZ1, HMGA2, H3C2, H4C15
